Paper: PMC10518114
Source: Rummagene, which extracts columns of genes from supplementary tables. Genes are given as human symbols even where the study used another organism, and not in the table's order.

Column: 12967_2023_4512_MOESM6_ESM.xlsx-iA_STAGE-gene
Caption: all QTL and GWAS datasets for this study are provided in the Additional file **6**  Additional file 6. GWAS results in IA, uIA and SAH
Genes (1083): AARS2, ABCA13, ABCA7, ABCB11, ABCC5, ABCE1, ACER1, ACIN1, ACOXL, ACSM3, ACSS2, ACTL8, ACTN2, ACTN3, ADA, ADA2, ADAM10, ADCY2, ADGRA3, ADO, ADRA1B, ADSL, AFF3, AFG2A, AGAP2, AGO1, AGO3, AGPAT4, AGR2, AGR3, AGXT2, AKAP11, AKAP7, AKNAD1, ALDH1A1, ALDH1L1, ALKBH1, ALKBH3, ALPK1, ANAPC1, ANKAR, ANKMY1, ANKRD10, ANKRD2, ANKRD27, ANKRD34C, ANKRD36C, ANXA1, AOC1, AP1AR, AP1M1, AP1S1, AP2S1, AP3M2, AP5M1, APBA2, APBB1, APIP, APOBEC3F, APOLD1, ARB2A, ARFIP1, ARFIP2, ARHGAP35, ARHGAP45, ARHGAP8, ARHGEF19, ARL11, ARL13B, ARL5A, ARMC8, ARRDC3, ASB4, ASB5, ASCL4, ASIC5, ASNSD1, ASPDH, ASTN2, ATG10, ATOH8, ATP10B, ATPAF2, AXIN2, B3GALT1, BAALC, BACH1, BARX2, BBLN, BCAR3, BCDIN3D, BCL11B, BIRC3, BLOC1S1, BMP3, BMS1, BOLL, BRAT1, BSPH1, BTF3L4, BUB1, C10orf67, C12orf43, C12orf71, C14orf93, C16orf96, C19orf81, C1QTNF2, C1orf74, C21orf58, C2CD4A, C2orf81, C5AR1, C6orf58, C9orf153, CAB39L, CABP5, CALM3, CAMK1, CAMK2N1, CAMKMT, CAMSAP2, CAPN7, CAPRIN1, CARD18, CARMIL3, CCDC106, CCDC127, CCDC134, CCDC175, CCDC27, CCDC50, CCDC68, CCDC8, CCDC81, CCDC9B, CCKBR, CCL7, CCNC, CCNH, CCNL1, CCR7, CD274, CD33, CD59, CDAN1, CDC123, CDCA7L, CDH11, CDH24, CDH8, CDKAL1, CDKL4, CDO1, CDRT4, CDT1, CEACAM3, CENPE, CEP164, CEP170, CEP290, CERS4, CETN3, CFAP251, CFAP263, CFAP300, CFAP45, CFAP90, CHAC2, CHADL, CHD8, CHGA, CHMP6, CHST3, CHTF18, CHTF8, CKS1B, CLASP2, CLBA1, CLCN6, CLDN20, CLEC19A, CLEC1A, CLEC9A, CLIC4, CMA1, CMKLR2, CNGB3, COL12A1, COL15A1, COL16A1, COL4A3, CORO1C, COX7C, COX8A, CPNE3, CPNE7, CPSF1, CRHBP, CRISP1, CRISP2, CRX, CSE1L, CSGALNACT2, CSK, CSKMT, CSNK2A2, CSPP1, CTBP1, CTDSP2, CTRB1, CTSG, CTSO, CTXN3, CUEDC1, CWC15, CXXC1, CYBRD1, CYP2U1, CYP4V2, CYS1, DACT3, DAGLA, DAZL, DBI, DCANP1, DCHS1, DCST1, DCST2, DCTN1, DDC, DDR2, DDX18, DDX47, DENND6A, DEPDC1B, DEPDC4, DERL3, DGAT2, DGKQ, DGUOK, DHRS3, DHRS4, DHX36, DIP2C, DLD, DLG1, DLG4, DLX6, DNAAF11, DNAI1, DNAJC18, DNAJC27, DNAJC9, DNAL4, DNHD1, DPEP1, DPF3, DPP8, DRAM2, DRC10, DRC11, DRC12, DSCAML1, DTWD2, DTX3, DTX3L, DYNC2I1, DYNLL2, DYRK1A, EBF4, EDIL3, EEF1A2, EEF1B2, EEF1D, EEF2K, EHBP1L1, EHD2, EIF1AD, EIF2D, EIF3M, EIF5B, ELAVL1, ELSPBP1, EMC8, EMC9, EMP1, ENKUR, ENO2, ENO3, ENTPD3, EPHA1, EPHB3, ERBB4, ERCC2, ERLN, ERN2, ERP29, ESM1, ETHE1, ETNPPL, EXOC5, EYA3, F13A1, F2RL1, F2RL2, F5, FABP2, FAHD2B, FAM131B, FAM131C, FAM167B, FAM217A, FAM234A, FAM234B, FASTK, FASTKD3, FBXO16, FBXO42, FBXW11, FBXW2, FBXW7, FCER1A, FCRL4, FERMT1, FGF18, FIBCD1, FIRRM, FITM1, FLNB, FLRT3, FNBP4, FNDC3A, FOXI1, FPGT-TNNI3K, FPR2, FTH1, FXYD2, FZD6, G6PC2, GAA, GABRA1, GABRA6, GABRB2, GADD45G, GAK, GALNT12, GALNT18, GALNT5, GATA6, GBP5, GC, GFM1, GIMD1, GJA1, GMPS, GNG10, GNG7, GNPAT, GPC5, GPR12, GPR135, GPR137B, GPR149, GPR157, GPR158, GPR180, GPR85, GPR87, GPRC5D, GRB10, GRID2, GRIK1, GRIN2B, GRIN3A, GRM5, GRWD1, GSAP, GSG1, GTPBP4, GTPBP8, GUCA2B, GUCY1A1, GUCY1B1, GUCY2C, GYPC, H2AJ, H4C16, HAAO, HAUS1, HCRTR1, HELLS, HERC4, HGF, HIBADH, HIF3A, HMG20A, HMGB1, HMGN1, HMGXB3, HMX2, HNRNPA0, HPX, HS3ST1, HS3ST4, HSD11B1L, HSD17B7, HSP90B1, HTR1E, HTR3C, HTR6, ICE2, ID4, IDH3B, IDI2, IDUA, IFT56, IGDCC4, IGFL1, IKZF5, IL18R1, IL1R2, IL2RA, IL36R, IL4R, IL7, IL9, ILDR2, ILK, INO80E, INPP4B, INS, INSYN2A, IPO4, IQGAP2, IQSEC3, IRF2BP2, IRF2BPL, IRF6, IRF9, IRGC, IRX6, ITGA7, ITGAE, ITIH3, ITPK1, ITPRID1, IWS1, JADE2, JAKMIP1, JAM3, KATNB1, KBTBD11, KBTBD4, KCNA3, KCNAB1, KCNB1, KCNC1, KCNE1, KCNH2, KCNH4, KCNJ15, KCNJ6, KCNK7, KCNMB2, KCTD1, KCTD14, KCTD4, KDM4C, KDM4D, KIAA0408, KIAA0753, KIAA0825, KIAA1549, KIAA1549L, KIAA1614, KIFAP3, KLC3, KLRG1, KMT2B, KNG1, KRT1, KRT32, KRT35, KRT38, KRT76, KRT83, KTI12, KYAT1, LCAT, LCK, LDHC, LEKR1, LHX5, LHX6, LIG4, LIN28A, LINGO1, LINGO2, LMAN1L, LMLN, LMNB1, LONRF2, LOX, LRRC4B, LRWD1, LSM14B, LSMEM1, LY6D, LY75, LY75-CD302, LYG2, LYSMD3, M1AP, MAEA, MAEL, MAMDC2, MAN2B2, MANSC1, MAP4K3, MAPK10, MAPKAPK2, MBLAC2, MBNL1, MCUR1, MED29, MED6, MEDAG, MEF2C, MEGF9, MELTF, MEX3A, MEX3B, MFSD8, MGLL, MGMT, MICOS13, MIER3, MINAR1, MISO1, MKRN2OS, MLF1, MMADHC, MME, MMP10, MOAP1, MOB1A, MOB3B, MOB4, MPI, MPPED2, MPV17L, MRFAP1, MRPL17, MRPL30, MRPL33, MRPL39, MRPL52, MRPL55, MRPS6, MSANTD3, MSRB2, MTCL3, MTHFD1L, MTHFD2, MTHFR, MTR, MTRES1, MTRR, MYBPC2, MYC, MYL6B, MYO1C, MYO1E, MYO7B, MYOT, MYZAP, MZB1, NAA25, NAA50, NALF1, NBL1, NCBP2, NCK2, NDRG2, NDUFS1, NEK10, NEK3, NEK4, NFATC1, NFYC, NINJ1, NMNAT3, NMS, NOL11, NOP53, NOP58, NOVA1, NOXRED1, NPEPPS, NPHP1, NRAS, NRCAM, NRTN, NSUN7, NT5M, NTS, NUP155, OBSCN, OLFM3, OPN4, OPRK1, OR10H2, OR10K1, OR10P1, OR1E2, OR1N2, OR2AG2, OR4A16, OR4C16, OR52D1, OR5D18, OR6C2, OR6C3, OR6C68, OR6C76, OR7E24, OR9G1, OR9G4, OR9K2, OSBPL6, OSGEPL1, OTX2, P2RY1, PA2G4, PABPC1L, PAGR1, PAK2, PANK3, PAPPA, PAXIP1, PBX1, PCBD1, PCBP3, PCDH8, PCDHAC1, PCDHB11, PCDHGA11, PCK2, PCLO, PDCD10, PDCD5, PDCL, PDCL3, PDE1A, PDE4A, PDE5A, PDGFC, PDLIM3, PDZK1IP1, PEAR1, PEF1, PFKFB3, PHC3, PHF11, PHF19, PHF20L1, PHYHIP, PIGF, PIGW, PIGZ, PIK3C2A, PIMREG, PIP4K2B, PIP4K2C, PIP5K1C, PITPNM3, PKD2L2, PKIG, PKNOX2, PLCB3, PLCH1, PLCL2, PLEK2, PLEKHA3, PLEKHG4B, PLIN3, PLPP4, PM20D2, PMM1, PNMA8B, POLR3G, POU2F2, POU4F1, POU5F1B, PPARA, PPM1A, PPM1B, PPP1R12A, PPP1R3A, PPP1R9B, PPP2CB, PPP2R2C, PPP2R5B, PPP3R2, PRKCE, PRKG2, PROB1, PRR11, PRR4, PRR5, PRR5-ARHGAP8, PRRC1, PRSS35, PRSS54, PRTFDC1, PRUNE2, PSMA7, PSMD9, PSME1, PSME2, PSPH, PTGDR2, PTGES, PTGIS, PTGR2, PTK7, PTPN22, PTPN4, PTPRR, PTX3, PUM3, PUS3, PYROXD2, R3HCC1, RAB11FIP3, RAB15, RAB25, RAB27B, RAB28, RAB2B, RAB3B, RAB40B, RANBP9, RAP2B, RAPSN, RARRES2, RASA1, RASAL3, RASD2, RAX2, RBM17, RBM33, RBM43, RBM7, RBMS3, RCBTB1, RD3L, RDH11, RDH12, REC8, RELT, REPIN1, RET, REV1, REXO2, RFX3, RGCC, RGS11, RHAG, RIF1, RLN1, RMDN1, RND3, RNF144B, RNF149, RNF182, RNF212, RNF31, RNF32, RNFT1, RNGTT, ROM1, RORA, RPA2, RPL13, RPL15, RPL18, RPL35A, RRP8, RSL1D1, RSRC1, S100P, SACK1E, SAFB, SAFB2, SAMSN1, SAP30BP, SCGB1D4, SCN3B, SCN4A, SCO2, SCYL3, SELE, SELENOW, SELL, SELP, SELPLG, SEM1, SENP5, SERGEF, SERINC3, SERPINA12, SERPINB11, SERPINB13, SERPINE2, SETD1A, SETD6, SHOX2, SIGLEC12, SIGLEC6, SIM1, SIRT3, SIRT5, SIX2, SIX3, SLA, SLC10A4, SLC16A10, SLC1A3, SLC1A5, SLC22A7, SLC22A9, SLC25A2, SLC25A22, SLC25A36, SLC25A46, SLC25A48, SLC25A52, SLC26A1, SLC27A1, SLC29A3, SLC2A11, SLC2A4RG, SLC2A9, SLC31A2, SLC33A1, SLC35A1, SLC39A2, SLC3A1, SLC46A2, SLC4A1AP, SLC4A5, SLC6A12, SLC9A2, SLITRK5, SLMAP, SMAD5, SMAD9, SMIM21, SMIM23, SMKR1, SMO, SMPD1, SMYD2, SMYD3, SNRNP40, SNTG2, SNX13, SNX30, SOX1, SP140L, SP9, SPAG7, SPARCL1, SPATA21, SPATA24, SPATA6, SPATS2L, SPC25, SPG7, SPINDOC, SPINK8, SPOCK1, SPON2, SPSB2, SRBD1, SRD5A1, SRSF12, SSH1, SSR3, STAMBPL1, STK24, STK39, STRIP2, STRN4, STX4, SUCNR1, SULT2A1, SULT2B1, SUN2, SUPT16H, SUV39H2, SYNGR4, SYT1, SYT12, SYT13, SYT3, SZRD1, TADA3, TAF10, TAF4, TAF6L, TAL1, TAS2R41, TAS2R60, TBC1D12, TBKBP1, TBR1, TCAP, TCF3, TCP1, TCTN3, TDO2, TEFM, TENM2, TENT4B, TEX47, TFB1M, TFEC, TFF2, TG, TGFB2, TGFBI, TGFBRAP1, TGM1, THAP12, THBD, THEMIS2, THNSL1, THTPA, THUMPD2, TICAM1, TIFA, TIFAB, TIGAR, TIGD4, TIMM10B, TIPARP, TLK1, TLR3, TMEM154, TMEM167A, TMEM168, TMEM178A, TMEM182, TMEM200A, TMEM218, TMEM25, TMEM268, TMEM53, TMEM63B, TMT1B, TMTC2, TNC, TNFSF15, TNFSF8, TNIP2, TNK2, TNN, TNNI3K, TNPO3, TNRC6A, TOM1, TOP1, TOR1B, TPRX1, TRABD2B, TREML2, TREX1, TRIM22, TRIM3, TRIM32, TRIM33, TRIM55, TRIM56, TRPA1, TRPC7, TRPT1, TSHZ1, TSLIG2, TSLP, TSPAN33, TTPAL, TUBA1A, TUBA1B, TUT1, TVP23C-CDRT4, TXK, TXNDC12, TYW5, U2AF2, UAP1, UBA7, UBE2D1, UBN2, UBXN2A, UCK2, UGT1A10, UHMK1, UNC5B, UPP1, USP15, USP47, UTP25, UTS2B, UVRAG, VAMP1, VEPH1, VGF, VIPR2, VPS37D, VPS8, VSIG10, VSIG8, VSX1, VTI1B, WDCP, WDR90, WFS1, WLS, WNK2, WNT11, WNT9A, WTAP, XIRP2, YAF2, YAP1, YBEY, YIF1B, ZAR1, ZBTB6, ZBTB7B, ZCCHC10, ZCCHC17, ZDBF2, ZFP28, ZFP37, ZIK1, ZMYND10, ZNF106, ZNF155, ZNF175, ZNF212, ZNF221, ZNF283, ZNF316, ZNF334, ZNF34, ZNF346, ZNF37A, ZNF385D, ZNF420, ZNF470, ZNF491, ZNF526, ZNF559, ZNF561, ZNF562, ZNF572, ZNF581, ZNF600, ZNF610, ZNF639, ZNF699, ZNF721, ZNF766, ZNF804B, ZNF845, ZNF853, ZNF883, ZSCAN2, ZYX

Column: 12967_2023_4512_MOESM6_ESM.xlsx-SAH-gene
Caption: all QTL and GWAS datasets for this study are provided in the Additional file **6**  Additional file 6. GWAS results in IA, uIA and SAH
Genes (899): AARS2, ABAT, ABCD4, ABCG1, ABHD6, ACAA2, ACCSL, ACOX2, ACSL6, ACSS2, ACTL8, ADAM18, ADAM2, ADAM28, ADAMTS18, ADAMTS7, AGO1, AGO2, AGO3, AHCYL2, AIP, AK9, ALDH3B1, ALPK1, AMPD2, AMPD3, ANAPC15, ANK2, ANKRD13A, ANKRD60, ANKRD66, ANO10, ANO6, AP1S3, AP3B2, APC, ARAP3, ARHGAP20, ARL1, ARL3, ARL6, ARPP19, ASB4, ASCL3, ASH1L, ATG16L2, ATOSA, ATP2B1, ATP2C1, ATP6V1E2, B4GALT6, BAALC, BAHD1, BANF2, BANP, BDP1, BEAN1, BEST3, BIVM-ERCC5, BLNK, BLTP3B, BMP8B, BMPER, BMS1, BNC2, BOLL, BPI, BRINP1, BRIX1, BSN, BTC, BTG4, C10orf90, C11orf16, C11orf42, C11orf52, C11orf91, C14orf119, C16orf89, C18orf63, C19orf18, C19orf38, C1QTNF7, C1orf74, C22orf42, C2orf72, C3orf62, C5, C5orf34, C8orf33, C8orf34, CABYR, CACNA1B, CACNG8, CALHM1, CALHM2, CALU, CAMK2D, CAMK2N1, CARD6, CASP6, CAST, CBL, CBLB, CBY2, CCAR2, CCDC149, CCDC150, CCDC8, CCDC97, CCER1, CD55, CD59, CDC123, CDCA5, CDH2, CDH8, CDHR2, CDHR4, CDK13, CDK5RAP2, CDR2L, CEBPE, CEBPG, CENPH, CENPM, CFAP20, CFAP45, CHCHD2, CHRNB1, CHRNB2, CHST8, CIDEA, CISD2, CKS1B, CLCA4, CLCNKA, CLEC12B, CLEC1B, CLEC9A, CLIC4, CLK2, CLPTM1L, CLTB, CNGA1, CNGA4, CNOT1, CNST, CNTLN, CNTN2, COL22A1, CORIN, CORO2A, COX7A2L, COX7B2, CPLX4, CPM, CPNE3, CPSF6, CRAMP1, CREG2, CRIM1, CRP, CRTAP, CRYBB2, CSF3R, CSGALNACT2, CSMD2, CSNK1G1, CSTF3, CTDNEP1, CTNNB1, CTSL, CXCR5, CYB5D1, CYBRD1, CYFIP2, CYLD, DCAF17, DCP2, DCST1, DCST2, DDIT4L, DDX1, DDX52, DDX56, DDX6, DELE1, DENND3, DEUP1, DGCR2, DIAPH1, DIO2, DIPK1C, DLG1, DLL3, DLST, DNAI7, DNAJB14, DNAJB4, DNAJC2, DNAJC30, DNAJC5G, DNASE1L3, DNMT3A, DNPH1, DNTT, DPYS, DRAM2, DRC12, DRC5, DYNC1H1, DYNC1I2, DYRK3, ECM2, EDRF1, EEF1A1, EFCAB6, EFNA3, EFR3B, EGLN3, EHMT1, EIF1B, EIF2B4, EIF5B, ELAC1, EMCN, ENHO, ENTREP3, EPGN, EPHB4, EPN2, EPPIN-WFDC6, ERAL1, ERAP1, ERCC5, ERCC8, EREG, ERFE, ERICH6, ERP29, ESPNL, ETFRF1, EXTL3, F5, FAM120A, FAM167B, FAM174A, FAM216B, FAM228A, FAM228B, FAM24B, FAM43B, FAT2, FBXL14, FBXO15, FBXO3, FBXO33, FBXW2, FCAMR, FCER1A, FCHSD2, FCN1, FDPS, FDX1, FERD3L, FERMT3, FERRY3, FGF11, FIG4, FIP1L1, FIRRM, FITM1, FKBP1B, FKBP2, FNBP1, FOXE1, FOXK2, FPGT-TNNI3K, FSBP, FSCB, G2E3, GABRA2, GABRA4, GABRG1, GAL3ST3, GALNT12, GAN, GARIN1A, GBA1, GCNT1, GCSAM, GDPGP1, GEN1, GFI1B, GGNBP2, GGT1, GIMAP4, GIMAP8, GIP, GK5, GLDC, GLI3, GLT6D1, GMPR2, GNAI2, GPATCH1, GPR37, GPR75, GSTM3, GTSF1, HADHB, HAGH, HAVCR2, HCLS1, HCN3, HCRTR1, HDLBP, HEATR1, HEATR4, HEXA, HGF, HHAT, HIRA, HMGN2, HNRNPA0, HNRNPA1L2, HNRNPC, HNRNPM, HOXC6, HOXC9, HPX, HSDL2, HTR6, HUNK, HYLS1, IDI2, IDO1, IFNA17, IFNE, IFT20, IFTAP, IGFBP3, IGLON5, IKZF2, IL12A, IL1R2, IL34, INHBA, INHBE, INIP, INPP5F, INSIG2, IPO7, IRF4, IRF6, ISCA2, ISM2, ITGA11, ITGA5, ITGB8, KBTBD11, KCNS3, KCNT1, KCP, KCTD15, KDM2B, KIAA0513, KIAA1549L, KIAA1614, KIAA1671, KIAA1958, KIF18A, KIF23, KIF3C, KIFAP3, KLF10, KLF13, KLHDC10, KLHDC3, KLK4, KMO, KRABD1, KRAS, KRT31, KRT34, KRTAP2-3, KRTAP25-1, KTI12, KYAT1, LARP7, LAT2, LCK, LDAF1, LDB3, LDLRAD4, LECT2, LHX2, LIN28A, LIN7A, LINGO1, LIPJ, LMAN2, LMBR1, LMNTD1, LMO2, LNP1, LNX1, LPA, LRCOL1, LRFN5, LRRC28, LRRC8C, LSM6, LYRM4, MACROH2A1, MAFB, MALT1, MANBA, MAPK8, MARCO, MARF1, MBIP, MBTD1, MCCC2, MCUB, MDFIC, MDK, MED1, MED7, MEF2B, MEF2D, MEIOSIN, METTL15, METTL18, METTL22, METTL8, MEX3A, MFSD2B, MGP, MIA2, MICALL1, MLH1, MLLT3, MNT, MNX1, MOGAT3, MON1A, MON1B, MORN5, MPO, MPPED1, MRAS, MREG, MRGPRX4, MRPL55, MRPS30, MSANTD3, MSANTD3-TMEFF1, MSI2, MT4, MTFR1, MTHFSD, MTNAP1, MYCBPAP, MYF5, MYRFL, NAALAD2, NANS, NCOA3, NCOA6, NDUFA8, NDUFB2, NDUFS4, NEDD4L, NEDD8, NEGR1, NEK7, NEMF, NEUROG2, NFKB1, NFS1, NFXL1, NFYC, NINJ2, NKAIN2, NLRC4, NME7, NOM1, NPAS3, NPEPL1, NPIPA5, NPLOC4, NRIP3, NRROS, NSG1, NSMCE2, NT5DC2, NTMT2, NUDT7, NUP188, NUPR2, NUTM1, NUTM2F, OASL, OBSCN, OCIAD2, OGFOD2, OLFML1, OR10H3, OR10K1, OR11H6, OR1B1, OR1N2, OR4X1, OR52L1, OR5AU1, OR5P2, OR7A17, OR8U3, OSR1, OTOGL, OVCH2, P2RX7, P2RY2, PAIP2B, PAM, PARM1, PARP12, PARP6, PAX2, PBRM1, PBX1, PCDH10, PCDHB13, PCDHB15, PCDHB6, PCDHGC4, PCDHGC5, PCM1, PCNP, PCNT, PCSK1, PDE1B, PDE7A, PDLIM1, PDLIM3, PECR, PEF1, PEPD, PEX12, PFKFB3, PFN4, PGAM2, PGBD2, PHF21A, PHLDB1, PHYHD1, PIP4K2C, PIRT, PITPNM1, PKIB, PKLR, PKM, PLAGL1, PLD1, PLS1, PMM2, PMPCB, PMVK, PNPLA5, POLB, POLDIP2, POLN, POM121L12, POMC, PON1, PON2, PON3, POU2AF3, PP2D1, PPFIBP2, PPP1CA, PPP1R12A, PPP2R5C, PPP2R5D, PPP4R2, PRELID1, PREPL, PRKCQ, PRODH, PROX2, PRSS58, PSMA2, PSMC2, PSMC6, PSMD1, PTBP3, PTF1A, PTK7, PTPRE, PTPRN2, RAB11A, RAB25, RAB3IP, RABGGTB, RAD51D, RAD54B, RALB, RAPGEF6, RARRES1, RASGRP2, RASGRP3, RASSF2, RASSF8, RAX, RBBP5, RBFOX1, RBM17, RBM28, RBP5, RBPMS, RC3H2, RDH16, RDX, REEP5, RELA, RERG, RET, REV1, RGMB, RGS4, RHBDL2, RHPN2, RIPK3, RIPOR1, RIPPLY3, RNF125, RNF138, RNF141, RNF144A, RNF145, RNF2, RNF32, RNF6, ROMO1, ROPN1B, ROR2, RORA, RPA2, RPL34, RPL7, RPN1, RPS16, RPS6KA2, RPS6KL1, RRBP1, RSAD2, RSRC1, RSU1, RTN4RL1, RUNX3, SAA2, SARM1, SCAMP3, SCLY, SCUBE2, SCYL3, SDHAF3, SEC61A2, SECISBP2, SELE, SELL, SELP, SEMA3C, SERAC1, SERPINA5, SERPINE1, SERPINI2, SF3B6, SH2D4A, SH3BP2, SH3GL2, SHKBP1, SHOX2, SIPA1L1, SIRT3, SIX3, SKIC3, SLAIN2, SLC10A4, SLC10A5, SLC12A2, SLC17A8, SLC22A1, SLC22A24, SLC25A12, SLC25A42, SLC25A51, SLC26A2, SLC34A1, SLC35G1, SLC38A8, SLC39A2, SLC3A2, SLC45A4, SLC67A2, SLC7A8, SLC9B1, SLC9D1, SLMAP, SMAD4, SMARCC2, SMIM43, SMOX, SNRPF, SNX17, SORBS2, SPAG16, SPATS1, SPCS1, SPECC1L, SPIB, SPINK1, SPINK4, SPINT1, SPOCK2, SPOUT1, SPP2, SPTAN1, SRP19, STIMATE, STK36, STX17, STXBP5, SUFU, SUGCT, SULT4A1, SUSD1, SUV39H2, SWAP70, SWI5, SWT1, SYCE1L, SYNM, SYNRG, TAAR9, TACC1, TAGLN3, TAL1, TBC1D2, TBC1D31, TBXAS1, TCAIM, TCIRG1, TEC, TENM4, TEX10, TEX36, TGFBR1, THNSL1, THUMPD2, TIA1, TIFA, TIGD6, TIMM21, TLE3, TLK1, TMBIM6, TMC3, TMCO1, TMEFF1, TMEM114, TMEM116, TMEM131, TMEM161A, TMEM185B, TMEM186, TMEM225, TMEM233, TMEM247, TMEM267, TMEM41B, TMEM44, TMEM64, TMEM81, TMEM9B, TMPRSS15, TNFRSF13C, TNNI3K, TNS3, TOM1, TP53I11, TP53I3, TPD52L3, TRAK1, TRAPPC6B, TRAPPC8, TRAT1, TREH, TRIM14, TRIM29, TRIM4, TRIM8, TRIT1, TRMT10B, TRMT1L, TRPM3, TRPM8, TRPV5, TSLIG3A, TTC23, TTC32, TTC39C, TTC7A, TTLL4, TTPAL, TUBA8, TUBGCP3, TXNDC12, U2AF2, UBE2D3, UBE2H, UBXN2A, UCK2, ULK1, ULK4, UMODL1, UNC13B, UNC5B, UQCC5, USP18, USP20, UTP20, UVSSA, VAMP1, VPREB1, VPS26B, VPS37D, VRTN, VSIG10L, VSIG8, VSNL1, VSX1, VWA2, WASF1, WDCP, WDR20, WDR35, WDR64, WDR88, WNK1, WNT2B, WNT3A, WSB2, XPO6, XPR1, XRCC6, YEATS4, YLPM1, YY1AP1, ZAR1, ZBTB14, ZBTB21, ZBTB3, ZBTB4, ZBTB7B, ZC3H12C, ZC3H6, ZC3HC1, ZFR2, ZGRF1, ZKSCAN5, ZMYND15, ZNF134, ZNF143, ZNF276, ZNF333, ZNF343, ZNF365, ZNF404, ZNF461, ZNF490, ZNF512, ZNF564, ZNF583, ZNF587B, ZNF596, ZNF606, ZNF611, ZNF621, ZNF679, ZNF681, ZNF71, ZNF735, ZNF835, ZNF878, ZNRD2, ZRANB1

Column: 12967_2023_4512_MOESM6_ESM.xlsx-u_IIA-gene
Caption: all QTL and GWAS datasets for this study are provided in the Additional file **6**  Additional file 6. GWAS results in IA, uIA and SAH
Genes (858): ABCA8, ABCG1, ABHD2, ACAP2, ACAT2, ACIN1, ACSM2B, ACTN3, ACTR1B, ACTR6, ACTRT3, ADA2, ADAM28, ADCY10, ADGRG3, ADH4, ADH6, ADSL, AGO1, AGO3, AGO4, AGPAT3, AGR2, AHI1, AIMP2, AKAP13, ALS2, ANKRD16, ANKRD22, ANP32B, APBB1, API5, ARAP2, ARFIP2, ARHGAP21, ARID3C, ASB15, ASZ1, ATF7IP, ATG10, ATMIN, ATP13A4, ATP2C1, ATP5MC2, ATP5MJ, ATP6V0B, ATPSCKMT, AURKC, BAIAP2L1, BBIP1, BBS2, BBS4, BCHE, BCKDHB, BICC1, BLOC1S1, BLTP3B, BMERB1, BPIFC, BRD1, BRD8, BRIP1, BSCL2, BUD13, BUD23, BYSL, C11orf71, C15orf40, C16orf46, C1GALT1, C1QL2, C1orf216, C2orf42, C3, C5orf34, C5orf46, C8orf76, CA11, CAB39L, CACNA1G, CACNG4, CACYBP, CADPS, CADPS2, CAMK4, CAMKK2, CAMSAP3, CAP2, CBL, CCAR1, CCBE1, CCDC107, CCDC159, CCDC174, CCDC24, CCDC88B, CCDC97, CCKBR, CCL14, CCL3, CD109, CD276, CD79A, CDCA2, CDK5R2, CDK5RAP1, CDK5RAP3, CDKL2, CDKL3, CDKN2AIP, CEACAM20, CENPL, CENPN, CEP15, CEP164, CEP170, CEP295NL, CFAP53, CFAP95, CFL2, CFTR, CGGBP1, CGRRF1, CHCHD5, CHMP2A, CHMP4A, CHMP7, CHPT1, CHST3, CHSY1, CHSY3, CHURC1, CIRSR, CISD1, CISD2, CKMT2, CLCNKB, CLDN10, CLDN11, CLDN20, CLDN7, CLEC3A, CLNK, CMC2, CMKLR1, CMKLR2, CNGA3, CNP, COA5, COBLL1, COL15A1, COL28A1, COPZ1, CPS1, CRABP1, CRACDL, CRH, CRTAC1, CRX, CRYGS, CST8, CSTB, CTNND2, CTSA, CUL3, CWC22, CXCL10, CXCL11, CXCL3, CYFIP1, CYP27A1, CYP2D6, DAAM2, DAP, DARS2, DBP, DCTD, DCUN1D5, DDI2, DEFB127, DEFB129, DHX58, DIABLO, DIRAS2, DIS3L, DMKN, DNAH5, DNAH7, DNAJA4, DNAJB8, DNAJC12, DNAJC30, DNAJC9, DNHD1, DNMT3A, DOCK5, DOCK8, DPH2, DRC10, DRC12, DRC7, DSG4, DSPP, DUSP1, DUSP19, DUSP23, DYNC1LI1, DYNC2H1, DYNLRB2, EAF2, EBPL, EDEM1, EIF3M, EIF5A2, ELN, ELOF1, ENPP4, ENPP6, ENTHD1, ENTPD3, ENTPD4, EP400, EPHA5, EPHX1, EPOR, EPX, ESYT1, ETFRF1, EVC, EVX1, EVX2, EYA4, F11, F5, FABP2, FADS6, FAM110D, FAM149B1, FAM25A, FBLN1, FBLN5, FBXO10, FBXO8, FBXW11, FCER2, FHL2, FHOD3, FITM1, FKBP10, FKRP, FNBP4, FOXA3, FRMD1, FRS3, FSTL3, FSTL4, FSTL5, FTO, FUT2, FZD7, GABRG2, GABRR1, GABRR2, GALNT12, GALNT13, GALNT4, GAN, GANAB, GCA, GCH1, GDE1, GFPT2, GHSR, GIMAP7, GJA3, GJA8, GKAP1, GNG10, GNPTAB, GOSR2, GP6, GPAM, GPHN, GPR160, GPR4, GPR78, GPR83, GPRC5D, GPX7, GREM1, GRM3, GSG1L, GTSE1, GUCA1B, GUCY2C, GYS1, H2AJ, HACD3, HCN4, HEBP1, HERC3, HERPUD2, HESX1, HHLA1, HOXA13, HOXB4, HOXC4, HOXC6, HPX, HSBP1, HSPB1, HSPB9, HTT, HYDIN, HYPK, IFIH1, IFNLR1, IGH, IL17RD, IL1R2, IL1RN, IL36B, ILK, INPP4A, INPP4B, IPO13, IPPK, IRF2, IRF9, ISL1, ISL2, ITGA9, IVD, IZUMO2, JAML, JCAD, KAT2A, KCNG3, KCNH4, KCNH7, KCNK16, KCNK5, KCNQ1, KCNQ4, KCTD19, KDM5B, KITLG, KLF13, KLHL2, KLHL20, KPNA3, KREMEN1, KRTAP3-3, KRTDAP, KTI12, KYAT3, LACTB2, LCTL, LDLRAD3, LFNG, LGI1, LILRA5, LIN7B, LMBR1, LMCD1, LMF1, LMO3, LNPEP, LOC101927375, LOC728392, LOXL4, LPIN1, LPL, LRAT, LRIG3, LRRC20, LRRC31, LRRC34, LRRC43, LRRC46, LRRC52, LRRC57, LRRIQ4, LRRN4, LSM8, LSR, LURAP1L, LYG2, LYRM2, LYZL2, MAG, MAL2, MAML3, MANSC4, MAP3K8, MAPK1IP1L, MAPK9, MASP1, MCHR1, MCHR2, MDFIC, MDP1, MECOM, MED12L, MED20, METTL25, MFAP3, MGAT1, MGAT4A, MICALL2, MINK1, MITF, MKS1, MLC1, MMEL1, MMP13, MMP2, MNAT1, MOCOS, MPO, MPZL3, MRLN, MRM2, MRPL18, MRPL30, MRPS14, MRTFA, MS4A1, MS4A3, MSANTD1, MTA3, MTERF4, MTF2, MTPAP, MTSS2, MTX3, MUTYH, MYLK, MYNN, MYO16, MYO1G, NAF1, NAGA, NANS, NAP1L5, NCK2, NCOR1, NDUFA5, NDUFA9, NDUFB9, NECAB2, NEIL3, NEO1, NFATC2, NFIB, NFIC, NFS1, NFYC, NGB, NGDN, NGEF, NHEJ1, NKIRAS2, NOP58, NOX3, NOX4, NPFFR1, NPHP1, NPHP4, NPNT, NPR3, NPW, NPY1R, NPY2R, NPY5R, NR2F1, NRAS, NRF1, NRN1L, NRXN2, NSF, NT5C3B, NT5DC2, NUDT16L1, NUP35, NUP54, NUTM2F, NXNL1, OCM2, OLA1, OLFM3, OOSP2, OPA3, OR10Q1, OR10W1, OR1S1, OR2Y1, OR52W1, OR5H15, OR5H2, OR5K4, OR7G3, OSBPL9, OSM, OXER1, OXGR1, P2RX3, P3H4, PAN3, PARP11, PAX9, PBX1, PCID2, PCIF1, PCK2, PCYT1A, PDCD4, PDGFRA, PDIA4, PDP2, PDS5A, PDX1, PEAR1, PEX2, PFN2, PHC3, PID1, PIEZO1, PIK3R2, PILRA, PILRB, PKD1L2, PKN2, PKP2, PLA2G4C, PLBD1, PLCB4, PLCH1, PLCXD3, PLD5, PLIN5, PLPPR2, PLPPR4, PLTP, PM20D2, PMAIP1, PMF1, PMF1-BGLAP, PMM1, PMP22, PMS2, PNPLA3, POC1B, POLR2E, POMC, PON2, PON3, POU6F1, PPM1A, PPM1H, PPP1R15A, PPP2R2A, PPP2R5B, PRB2, PRB3, PRDM13, PRDM7, PRDX6, PRH1, PRKACB, PRKCE, PRKCI, PRKD2, PRPH, PRR13, PRR14, PRR16, PRXL2B, PSMD11, PTCD1, PTGES3, PTP4A1, PTPN6, PTPN9, QRICH2, RAB19, RAB23, RAB39A, RAB5C, RAD17, RALGDS, RAMAC, RANBP10, RAP1A, RAP2A, RBIS, RBM23, RBM46, RD3, REC114, RERG, RHCG, RHOJ, RIMS3, RNF182, RNF213, RNFT2, ROPN1L, RPH3AL, RPL18, RPL22L1, RPS12, RPS23, RPS6KA4, RRAD, RRP1, RRP8, RRS1, RTTN, RUFY4, RUVBL2, SACK1A, SACK1B, SACK1E, SAFB, SAFB2, SAG, SAMD12, SAMD7, SART3, SCAMP5, SCN3A, SCP2D1, SCRIB, SCRN2, SDC1, SDCCAG8, SEC11A, SEC62, SEMA3G, SEMA4G, SERPINC1, SERPINI1, SGSM3, SGTB, SH3BGRL2, SHC1, SHOC2, SIRAL1, SIRAL2, SIRT1, SKIC8, SKIL, SLC10A6, SLC12A4, SLC12A8, SLC15A2, SLC1A5, SLC22A12, SLC25A16, SLC25A24, SLC25A3, SLC25A33, SLC25A44, SLC25A46, SLC25A47, SLC2A2, SLC2A9, SLC39A6, SLC44A3, SLC4A9, SLC51A, SLC7A14, SLC8B1, SLC9C2, SLFN11, SLFN12, SLFN13, SLITRK3, SLTM, SMAD6, SMAP2, SMCO2, SMIM11, SMKR1, SMPD1, SMYD3, SMYD5, SNAP91, SNCB, SNX16, SNX8, SOWAHC, SOX17, SP9, SPARCL1, SPATA4, SPATS1, SPCS3, SPEF2, SPEN, SRCAP, SRD5A2, SRGAP1, SRP9, SRRM4, SS18L2, SST, ST8SIA5, STAMBPL1, STAT3, STAT5A, STAT5B, STIMATE, STK32B, STRIP2, STYK1, SUB1, SULT2A1, SULT2B1, SUMO4, SUPT16H, SVBP, SVIL, SWAP70, SYNDIG1, SYNPR, SYT12, TAB1, TAF10, TAS2R1, TAS2R13, TAS2R8, TBC1D12, TBCK, TBX3, TCEANC2, TCF20, TCF3, TCN1, TDP1, TDRD9, TECRL, TECTB, TFCP2L1, TFPI, TFRC, TGFB2, TGIF1, THUMPD1, TIA1, TIFA, TIGAR, TIGD4, TIMM10B, TIPIN, TLR2, TM9SF1, TMEM102, TMEM106B, TMEM131, TMEM132D, TMEM200A, TMEM201, TMEM25, TMEM267, TMEM37, TMEM59, TMSB10, TNFRSF11B, TNFSF13B, TNFSF14, TNK2, TNN, TOB1, TOE1, TPBG, TRABD2B, TRAF3IP2, TRAK1, TRAPPC10, TRIM3, TRIM33, TRMT11, TRRAP, TSPAN14, TSSK4, TTC17, TTC6, TTL, TTLL6, TUBA8, TUFT1, UBAC2, UBALD2, UBE2E1, UGCG, UNC50, USF2, USP49, USP7, UXS1, VAC14, VEGFC, VOPP1, VPS37D, VWA3B, WBP11, WDR1, WFDC10A, WFS1, WHAMM, WNT10A, WTAP, WWOX, XIRP2, YARS2, YWHAE, ZAP70, ZBED5, ZBTB37, ZBTB7B, ZC3H11D, ZC3HC1, ZCCHC9, ZDHHC19, ZDHHC23, ZDHHC24, ZFHX4, ZFP37, ZFP69B, ZFR, ZMAT4, ZNF12, ZNF180, ZNF197, ZNF229, ZNF256, ZNF285, ZNF316, ZNF317, ZNF334, ZNF354A, ZNF354B, ZNF385C, ZNF417, ZNF438, ZNF493, ZNF502, ZNF518B, ZNF549, ZNF551, ZNF567, ZNF625, ZNF804A, ZNF845, ZNF883, ZNRF4
